Paper: PMC5606989
Source: Rummagene, which extracts columns of genes from supplementary tables. Genes are given as human symbols even where the study used another organism, and not in the table's order.

Column: 41467_2017_471_MOESM3_ESM.xlsx-Supplementary_Data_2-Unnamed_2
Caption: No genes were significantly associated with ALS from gene-based association analysis implemented in fastBAT**2**  Supplementary Data 2
Genes (21): ACLY ACSL5 CD247 COQ2 FHIP2A GALK1 GGNBP2 GNB5 GPX3 JUP MAFB MYO19 NME4 NSF NT5C3B RBMS2 SAMM50 SAR1B TNIP1 TUBB6 ZNHIT3
